Gene lists read by software from the paper's tables and supplementary files (Rummagene). Names were converted to human gene symbols, whatever the organism studied; row order is not kept.

Genes (245): ADCY9, ADPRHL1, AGAP1, AGPAT3, AKAP12, ANO8, ANO9, ARHGEF19, ARHGEF4, ASAH2, ASTN2, ATAD3C, ATP8B3, AUTS2, BANP, BCAS3, BMP7, BRSK2, C1QTNF6, C3, CACNA1A, CADM4, CAPN12, CARHSP1, CCDC149, CCDC88B, CCKBR, CDCP1, CDIN1, CDIP1, CDYL2, CELF5, CELSR3, CERK, CFAP45, CHLSN, CLEC2L, CLYBL, COL23A1, COL5A1, CREB5, CRELD2, CSMD1, CUX2, CYB5D1, DBNDD2, DCHS2, DDO, DDX43, DEF8, DEMA1, DHRS4L2, DIP2C, DOCK2, DOCK6, DOK4, DOK7, DRC9, DTX1, DUSP22, DYNC2I1, DZIP1, EBF3, ECHDC3, EFHD2, ELFN2, EML3, FAAP20, FAM110A, FAM149A, FAM162B, FAM171A2, FAM53B, FGGY, FLT4, FN3K, FOXP4, FSTL3, GAS6, GCNT1, GLI4, GNA11, GNAL, GRAMD1B, GRK5, GSTA4, GSTO2, GTSF1, HCN2, HDHD5, HERC3, HOXB7, HOXC6, HSD17B1, HYLS1, ICAM4, IFT38, INF2, INPP5A, INS-IGF2, IRX2, ITM2C, ITSN1, JAKMIP1, KCTD12, KIF17, KLHL23, KLHL40, LARGE2, LEFTY1, LHX4, LMF1, LRRC24, LRRC27, LRRC4B, LRRFIP1, MACROD1, MAP2K3, MARK4, MAST3, MCF2L, MDFI, MEAK7, MEX3B, MGMT, MGST1, MLXIP, MN1, MORN1, MVB12B, NEFH, NEK6, NFATC1, NOVA2, NPIPB3, NPM2, NPY1R, NSMCE1, NUDT12, OXTR, P2RX5, P4HA2, PALM, PANX2, PARD3, PCBP3, PCCA, PCDHGA10, PCDHGA11, PCDHGA2, PCDHGA4, PCDHGB2, PCDHGB4, PCDHGB6, PCDHGB7, PDE11A, PDPN, PEMT, PER3, PFKFB3, PGAM2, PIGQ, PIK3CD, PLA2G4C, PLCG2, PLEKHA4, PLEKHG2, POMC, PPCS, PPM1H, PRKAR1B, PRR14, PRSS21, PTPRD, PTPRS, PXMP2, RAB3C, RADIL, RARA, RARRES2, RASA3, RASL10A, RBM47, RBP7, RGS14, RILPL2, RNF135, RNF144A, RNF166, RPS6KA2, RPTOR, RTN4RL1, RUFY3, RYR1, SAMD11, SCAMP5, SCNM1, SDK2, SENP5, SESN3, SFMBT2, SH3PXD2A, SIL1, SLC12A7, SLC12A8, SLC1A4, SLC25A37, SLC68A1, SLCO3A1, SMYD4, SSC4D, SSH3, STC2, STK32C, STX8, SYT10, SYTL1, TACSTD2, TADA2B, TAFA5, TGFB1, TIMP2, TMEM200C, TNFRSF6B, TNNC2, TNNT3, TRAPPC6A, TRAPPC9, TRPM2, TSNARE1, TTC28, USP6, VGLL4, VPS37B, WBP1L, WDR27, WHRN, XKR6, ZBTB46, ZNF232, ZNF577, ZNF580, ZNF608, ZNF717, ZSCAN5A
Column: 13059_2021_2283_MOESM11_ESM.xlsx-NA19240_Nanopore_Alone-Unnamed_6
Caption: of 251 and 143 MAE genes from Savova et al., respectively [50] (Additional file **11**)  Additional file 11. Mapping of DMRs to the reported MAE genes by Savova et al

Genes (140): ACAP3, AGAP1, AGAP3, ANK1, APOBEC3B, ARHGEF7, AUTS2, AXIN2, BAHCC1, BCAN, BCAS4, BFSP1, CACNA1A, CARMIL2, CASZ1, CCDC144A, CCNA1, CCND3, CCSAP, CDKN2A, CLDN23, COL23A1, CRB2, CRIPTO, DCHS2, DGKQ, DHDH, DIP2C, DPF1, DZIP1, ECE1, ELFN2, EVI5L, F13A1, FAAP20, FAM131A, FAM171A2, FBXL15, FBXO41, FGF8, FGFR2, FLT4, FOXN3, FOXP2, GAA, GPR39, GSDMB, H4C16, HCN2, HERC3, HIGD2B, HMG20B, ID4, IL11RA, INF2, INPP5A, IQSEC1, IRX1, JAKMIP1, JDP2, JPH3, KCTD1, KCTD21, KHDC1, KRT7, KRT86, LARGE2, LDLRAD4, LHX6, LMTK3, LPCAT1, LRFN1, LRFN3, LRRC2, MACROD1, MAP2K3, MARK4, MIB2, MMP9, MORN1, MVB12B, MXRA8, MYO3B, NINJ2, NR2F6, PALM, PARD6G, PCBP3, PCDHGA10, PCDHGA2, PCDHGA4, PCDHGB2, PCDHGB4, PCDHGB6, PCSK6, PDE11A, PER3, PHLDB1, PLAT, PLEKHH3, POMC, POTEG, PRKCH, PTPRS, PVRIG, RAB36, RGPD2, RGS12, RGS14, RPTOR, SCHIP1, SEC31B, SH3PXD2A, SLC12A8, SLC2A14, SMYD4, SNX8, SPATA13, STAG3, STK32C, SULT1A1, TAGLN, TLNRD1, TMEM121B, TMEM175, TNNI3, TRAPPC9, TRIB3, TRIM36, TSPYL5, TWIST1, TXNRD1, UNC93B1, VDR, VGLL4, WDR27, WIZ, ZBTB46, ZNF385A, ZNF577
Column: 13059_2021_2283_MOESM11_ESM.xlsx-Colo829BL-Unnamed_4
Caption: of 251 and 143 MAE genes from Savova et al., respectively [50] (Additional file **11**)  Additional file 11. Mapping of DMRs to the reported MAE genes by Savova et al

Genes (141): ACAP3, AGAP1, AGAP3, ANK1, APOBEC3B, ARHGEF7, AUTS2, AXIN2, BAHCC1, BCAN, BCAS4, BFSP1, CACNA1A, CARMIL2, CASZ1, CCDC144A, CCNA1, CCND3, CCSAP, CDKN2A, CLDN23, COL23A1, CRB2, CRIPTO, DCHS2, DGKQ, DHDH, DIP2C, DPF1, DZIP1, ECE1, ELFN2, EVI5L, F13A1, FAAP20, FAM131A, FAM171A2, FBXL15, FBXO41, FGF8, FGFR2, FLT4, FOXN3, FOXP2, GAA, GPR39, GSDMB, HCN2, HERC3, HIGD2B, HMG20B, ID4, IL11RA, INF2, INPP5A, IQSEC1, IRX1, JAKMIP1, JDP2, JPH3, KCTD1, KCTD21, KHDC1, KLHL23, KRT7, KRT86, LARGE2, LDLRAD4, LHX6, LMTK3, LPCAT1, LRFN1, LRFN3, LRRC2, MACROD1, MAP2K3, MARK4, MIB2, MMP9, MORN1, MVB12B, MXRA8, MYO3B, NINJ2, NOX5, NR2F6, PALM, PARD6G, PCBP3, PCDHGA10, PCDHGA2, PCDHGA4, PCDHGB2, PCDHGB4, PCDHGB6, PCSK6, PDE11A, PER3, PHLDB1, PLAT, PLEKHH3, POMC, POTEG, PRKCH, PTPRS, PVRIG, RAB36, RGPD2, RGS12, RGS14, RPTOR, SCHIP1, SEC31B, SH3PXD2A, SLC12A8, SLC2A14, SMYD4, SNX8, SPATA13, STAG3, STK32C, SULT1A1, TAGLN, TLNRD1, TMEM121B, TMEM175, TNNI3, TRAPPC9, TRIB3, TRIM36, TSPYL5, TWIST1, TXNRD1, UNC93B1, VDR, VGLL4, WDR27, WIZ, ZBTB46, ZNF385A, ZNF577
Column: 13059_2021_2283_MOESM11_ESM.xlsx-Colo829BL-Unnamed_6
Caption: of 251 and 143 MAE genes from Savova et al., respectively [50] (Additional file **11**)  Additional file 11. Mapping of DMRs to the reported MAE genes by Savova et al

Genes (174): ABCC9, ABCG8, ACD, ADAMTS16, ADTRP, ALDH1L1, ANO1, APBA1, ATP10A, AXL, B4GALNT4, BLCAP, BMP8B, BTNL2, C9orf85, CALCR, CCDC85A, CDH18, CDK4, CDKN1C, CELF4, CFAP46, CHMP2A, CHST8, CMKLR2, COL9A3, COPG2, COPS9, COXFA4, CPA4, CRYBG1, CSF2, CTNNA3, CYP1B1, DDC, DGCR6, DGCR6L, DIRAS3, DLGAP2, DLK1, DLX5, DNMT1, DVL1, EGFL7, EVX1, FAM50B, FASTK, FBRSL1, FGFRL1, FOXF1, FUCA1, GABRA5, GABRB3, GABRG3, GATA3, GDAP1L1, GFI1, GLI3, GLIS3, GNAS, GPT, GRB10, H2BC26, HES1, HOXA11, HOXA2, HOXA3, HOXA4, HOXA5, HOXB2, HOXB3, HOXC4, HOXC9, HSPA6, HTR2A, IFITM1, IGF2, IGF2R, INPP5F, INS, ISM1, KBTBD3, KCNK9, KCNQ1, KLF14, L3MBTL1, LDB1, LILRB4, LMX1B, LRP1, LY6D, MAGEL2, MAGI2, MCTS2, MEST, MKRN3, MPC1, MRAP2, MRGBP, MZF1, NAA60, NAP1L5, NDN, NKAIN3, NKX6-2, NLRP2, NNAT, NPAP1, NTM, OBSCN, OR11L1, OSBPL5, OTX1, PAOX, PEG10, PEG3, PEX10, PHACTR2, PHLDA2, PHPT1, PIERCE1, PKP3, PLAGL1, PLPP2, PON1, PPP1R9A, PRDM16, PRR20A, PTPN14, PURG, RAB1B, RB1, RBP5, RPL22, RTL1, SALL1, SDHD, SGCE, SGK2, SIM2, SLC22A2, SLC22A3, SLC4A2, SLC67A1, SMOC1, SNRPN, SNURF, SOX8, SPON2, TFPI2, TIGD1, TMEM255B, TMEM52, TMEM60, TMEM88, TP53, TP73, TRPM5, TSHZ3, UBE3A, USB1, UVSSA, VAX2, VENTX, WIF1, WRAP73, ZDBF2, ZFP36L2, ZIM2, ZNF215, ZNF225, ZNF229, ZNF331, ZNF597
Column: 13059_2021_2283_MOESM10_ESM.xlsx-NA19240_Trio-Unnamed_4; 13059_2021_2283_MOESM10_ESM.xlsx-NA19240_Trio-Unnamed_5
Caption: from GeneImprint (http://www.geneimprint.com/) and the catalog of imprinted genes (http://igc.otago.ac.nz/) [44] databases which include **10**  Additional file 10. Mapping DMRs to 4 Mb upstream and downstream of the list of imprinted, predicted, conflicting, and provisional imprinted genes

Genes (176): ABCC9, ABCG8, ACD, ADAMTS16, ADTRP, ALDH1L1, ANO1, APBA1, ATP10A, AXL, B4GALNT4, BLCAP, BMP8B, BTNL2, C9orf85, CALCR, CCDC85A, CDH18, CDK4, CDKN1C, CELF4, CFAP46, CHMP2A, CHST8, CMKLR2, COL9A3, COPG2, COPS9, COXFA4, CPA4, CRYBG1, CSF2, CTNNA3, CYP1B1, DDC, DGCR6, DGCR6L, DIRAS3, DLGAP2, DLK1, DLX5, DNMT1, DVL1, EGFL7, EVX1, FAM50B, FASTK, FBRSL1, FGFRL1, FOXF1, FUCA1, GABRA5, GABRB3, GABRG3, GAREM1, GATA3, GDAP1L1, GFI1, GLI3, GLIS3, GNAS, GPT, GRB10, H2BC26, HES1, HOXA11, HOXA2, HOXA3, HOXA4, HOXA5, HOXB2, HOXB3, HOXC4, HOXC9, HSPA6, HTR2A, IFITM1, IGF2, IGF2R, INPP5F, INS, ISM1, KBTBD3, KCNK9, KCNQ1, KLF14, L3MBTL1, LDB1, LILRB4, LMX1B, LRP1, LY6D, MAGEL2, MAGI2, MCTS2, MEST, MKRN3, MPC1, MRAP2, MRGBP, MZF1, NAA60, NAP1L5, NDN, NKAIN3, NKX6-2, NLRP2, NNAT, NPAP1, NTM, OBSCN, OR11L1, OSBPL5, OTX1, PAOX, PEG10, PEG3, PEX10, PHACTR2, PHLDA2, PHPT1, PIERCE1, PKP3, PLAGL1, PLPP2, PON1, PPP1R9A, PRDM16, PRIM2, PRR20A, PTPN14, PURG, RAB1B, RB1, RBP5, RPL22, RTL1, SALL1, SDHD, SGCE, SGK2, SIM2, SLC22A2, SLC22A3, SLC4A2, SLC67A1, SNRPN, SNURF, SOX8, SPON2, TFPI2, TIGD1, TMEM255B, TMEM52, TMEM60, TMEM88, TP53, TP73, TRPM5, TSHZ3, UBE3A, USB1, UVSSA, VAX2, VENTX, WIF1, WRAP73, ZDBF2, ZFP36L2, ZIC1, ZIM2, ZNF215, ZNF225, ZNF229, ZNF331, ZNF597
Column: 13059_2021_2283_MOESM10_ESM.xlsx-NA19240_Nanopore_Alone-Unnamed_4; 13059_2021_2283_MOESM10_ESM.xlsx-NA19240_Nanopore_Alone-Unnamed_5

Genes (163): ABCG8, ACD, ADAMTS16, ADTRP, ALDH1L1, ANO1, APBA1, ATP10A, AXL, B4GALNT4, BLCAP, BMP8B, BTNL2, C9orf85, CDK4, CDKN1C, CELF4, CFAP46, CHMP2A, CHST8, CMKLR2, COL9A3, COPG2, COPS9, CPA4, CRYBG1, CTNNA3, CYP1B1, DDC, DGCR6, DGCR6L, DIRAS3, DLGAP2, DLK1, DLX5, DNMT1, DVL1, E2F7, EGFL7, EVX1, FAM50B, FASTK, FBRSL1, FGFRL1, FOXF1, FUCA1, GABRA5, GABRB3, GABRG3, GAREM1, GATA3, GDAP1L1, GLIS3, GNAS, GPT, GRB10, H2BC26, HES1, HOXA11, HOXA2, HOXA3, HOXA4, HOXA5, HOXB2, HOXB3, HOXC4, HOXC9, HSPA6, HTR2A, IFITM1, IGF2, IGF2R, INPP5F, INS, ISM1, KBTBD3, KCNK9, KCNQ1, KLF14, L3MBTL1, LDB1, LILRB4, LIN28B, LMX1B, LRP1, LY6D, MAGEL2, MAGI2, MCTS2, MEST, MKRN3, MPC1, MRAP2, MRGBP, MZF1, NAA60, NAP1L5, NDN, NKAIN3, NKX6-2, NLRP2, NNAT, NPAP1, OBSCN, OR11L1, OSBPL5, PAOX, PEG3, PEX10, PHACTR2, PHLDA2, PHPT1, PIERCE1, PKP3, PLAGL1, PLPP2, PRDM16, PRR20A, PTPN14, PURG, RAB1B, RB1, RBP5, RPL22, RTL1, SALL1, SDHD, SGK2, SIM2, SLC22A2, SLC22A3, SLC4A2, SLC67A1, SMOC1, SNRPN, SNURF, SOX8, SPON2, TIGD1, TMEM255B, TMEM52, TMEM60, TMEM88, TP53, TP73, TRPM5, TSHZ3, UBE3A, UVSSA, VAX2, VENTX, WRAP73, WT1, ZC3H12C, ZDBF2, ZFAT, ZFP36L2, ZIC1, ZIM2, ZNF225, ZNF229, ZNF331, ZNF597
Column: 13059_2021_2283_MOESM10_ESM.xlsx-Colo829BL-Unnamed_4; 13059_2021_2283_MOESM10_ESM.xlsx-Colo829BL-Unnamed_5

Genes (647): ABCB7, ABCD1, ACE2, ACOT9, ACSL4, ADGRG2, ADGRG4, AFF2, AGTR2, AIFM1, AKAP14, AKAP17A, AKAP4, ALAS2, ALG13, AMER1, AMMECR1, AMOT, ANOS1, AP1S2, APEX2, APLN, APOO, APOOL, AR, ARAF, ARHGAP36, ARHGAP4, ARHGAP6, ARHGEF6, ARHGEF9, ARL13A, ARMCX1, ARMCX2, ARMCX3, ARMCX4, ARMCX5, ARMCX6, ARR3, ARSD, ARSF, ARSH, ARSL, ARX, ASB11, ASB12, ASB9, ASMT, ASMTL, ATG4A, ATP11C, ATP1B4, ATP2B3, ATP6AP1, ATP6AP2, ATP7A, ATRX, ATXN3L, AVPR2, AWAT1, AWAT2, BCAP31, BCLAF3, BCOR, BCORL1, BEND2, BEX1, BEX2, BEX3, BEX4, BEX5, BGN, BMX, BRCC3, BRS3, BRWD3, BTK, C1GALT1C1, CA5B, CACNA1F, CAPN6, CASK, CCDC120, CCDC160, CCDC22, CCNB3, CD40LG, CD99, CD99L2, CDK16, CDKL5, CDX4, CENPI, CETN2, CFAP47, CFP, CHIC1, CHM, CHRDL1, CHST7, CITED1, CLCN4, CLCN5, CLDN2, CLIC2, CLTRN, CMC4, CNGA2, CNKSR2, COL4A5, COL4A6, COX7B, CPXCR1, CSAG1, CSF2RA, CSTF2, CTAG2, CTPS2, CUL4B, CXCR3, CXorf38, CXorf58, CXorf65, CXorf66, CYBB, CYLC1, CYSLTR1, DACH2, DCAF12L1, DCAF12L2, DCX, DDX3X, DGAT2L6, DHRSX, DIAPH2, DIPK2B, DKC1, DLG3, DMD, DMRTC1B, DNAAF6, DNASE1L1, DOCK11, DRP2, DUSP9, DYNLT3, EBP, EDA, EDA2R, EFHC2, EFNB1, EGFL6, EIF1AX, EIF2S3, ELF4, ELK1, EMD, ENOX2, EOLA1, EOLA2, ERAS, ERCC6L, EZHIP, F8, F9, FAAH2, FAM120C, FAM133A, FAM156B, FAM199X, FAM3A, FAM50A, FAM9B, FAM9C, FANCB, FATE1, FGD1, FGF13, FGF16, FHL1, FLNA, FMR1, FMR1NB, FOXO4, FOXP3, FRMD7, FRMPD3, FRMPD4, FTSJ1, FUNDC1, FUNDC2, G6PD, GAB3, GABRA3, GABRE, GAGE10, GATA1, GCNA, GDI1, GDPD2, GEMIN8, GJB1, GK, GLA, GLOD5, GLRA2, GLUD2, GNL3L, GPC3, GPC4, GPKOW, GPM6B, GPR143, GPR173, GPR174, GPR34, GPR50, GPR82, GPRASP1, GPRASP2, GPRASP3, GRIA3, GRIPAP1, GRPR, GSPT2, GTPBP6, GUCY2F, GYG2, HAPSTR2, HAUS7, HCCS, HCFC1, HDAC6, HDAC8, HDX, HEPH, HMGB3, HMGN5, HNRNPH2, HPRT1, HS6ST2, HSD17B10, HTATSF1, HTR2C, HUWE1, IDH3G, IDS, IGBP1, IGSF1, IL13RA1, IL13RA2, IL1RAPL1, IL1RAPL2, IL2RG, IL3RA, IL9R, INTS6L, IQSEC2, IRAK1, ITGB1BP2, ITIH6, ITM2A, JADE3, KANTR, KCND1, KCNE5, KDM5C, KDM6A, KIAA1210, KIF4A, KLF8, KLHL13, KLHL15, KLHL34, KLHL4, KRABD4, L1CAM, LAGE3, LAMP2, LANCL3, LAS1L, LDOC1, LHFPL1, LONRF3, LPAR4, LRCH2, MAGEA11, MAGEA12, MAGEA4, MAGEA8, MAGEB16, MAGEB17, MAGEB18, MAGEB3, MAGEC1, MAGEC3, MAGED1, MAGED2, MAGEE1, MAGEE2, MAGEH1, MAGT1, MAMLD1, MAOA, MAOB, MAP3K15, MAP7D2, MAP7D3, MBNL3, MBTPS2, MCF2, MCTS1, MECP2, MED12, MED14, MID1, MID1IP1, MID2, MMGT1, MORC4, MORF4L2, MOSPD1, MOSPD2, MPC1L, MPP1, MSL3, MSN, MTCP1, MTM1, MTMR1, MTMR8, MXRA5, NAA10, NALF2, NAP1L2, NAP1L3, NBDY, NDP, NDUFA1, NDUFB11, NEXMIF, NHS, NHSL2, NKAP, NKRF, NLGN3, NLGN4X, NONO, NOX1, NR0B1, NRK, NSDHL, NUDT10, NUDT11, NUP62CL, NXF3, NXT2, NYX, OCRL, OFD1, OGT, OPHN1, OTC, OTUD5, P2RY10, P2RY4, P2RY8, PABIR2, PABIR3, PABPC1L2A, PABPC1L2B, PABPC5, PAGE2B, PAGE4, PAK3, PASD1, PBDC1, PCDH11X, PCDH19, PCSK1N, PCYT1B, PDHA1, PDK3, PDZD11, PDZD4, PFKFB1, PGAM4, PGK1, PGRMC1, PHEX, PHF6, PHF8, PHKA1, PHKA2, PIGA, PIM2, PIN4, PIR, PJA1, PLAC1, PLCXD1, PLP1, PLP2, PLS3, PLXNA3, PLXNB3, PNCK, PNMA3, PNMA5, PNMA6A, PNPLA4, POF1B, POLA1, PORCN, POU3F4, PPEF1, PPP1R3F, PPP2R3B, PPP4R3C, PQBP1, PRAF2, PRDX4, PRICKLE3, PRKX, PRPS1, PRPS2, PRR32, PRRG1, PRRG3, PSMD10, PTCHD1, PUDP, PWWP3B, RAB33A, RAB39B, RAB40A, RAB41, RAB9A, RAB9B, RADX, RAI2, RAP2C, RBBP7, RBM10, RBM3, RBM41, RBMX, RBMX2, RENBP, REPS2, RGN, RHOXF1, RHOXF2, RIBC1, RIPPLY1, RLIM, RNF113A, RNF128, RP2, RPA4, RPGR, RPL10, RPL36A, RPL36A-HNRNPH2, RPL39, RPS4X, RPS6KA3, RPS6KA6, RRAGB, RS1, RTL3, RTL4, RTL5, RTL8A, RTL8B, RTL8C, RTL9, S100G, SAGE1, SASH3, SAT1, SATL1, SCML1, SCML2, SEPTIN6, SERPINA7, SERTM2, SH2D1A, SH3BGRL, SH3KBP1, SHOX, SHROOM2, SHROOM4, SLC10A3, SLC16A2, SLC25A14, SLC25A43, SLC25A5, SLC25A6, SLC35A2, SLC38A5, SLC6A8, SLC7A3, SLC9A6, SLC9A7, SLITRK2, SLITRK4, SMARCA1, SMC1A, SMIM10, SMIM10L2A, SMIM10L2B, SMPX, SMS, SNX12, SOWAHD, SOX3, SPIN2A, SPIN2B, SPIN3, SPIN4, SPRY3, SRPK3, SRPX, SRPX2, SSR4, SSX1, STAG2, STARD8, STEEP1, STK26, STS, SUV39H1, SYAP1, SYN1, SYP, SYTL4, SYTL5, TAB3, TAF1, TAF7L, TAF9B, TAFAZZIN, TASL, TBC1D25, TBC1D8B, TBL1X, TBX22, TCEAL1, TCEAL2, TCEAL3, TCEAL4, TCEAL5, TCEAL7, TCEAL8, TCEAL9, TCEANC, TENM1, TEX11, TFE3, THOC2, TIMM17B, TIMM8A, TIMP1, TKTL1, TLR7, TLR8, TMEM164, TMEM187, TMEM255A, TMEM35A, TMEM47, TMLHE, TMSB15A, TMSB15B, TMSB4X, TNMD, TRAPPC2, TREX2, TRMT2B, TRO, TRPC5, TSC22D3, TSPAN6, TSPAN7, TSPYL2, TSR2, TXLNG, UBA1, UBE2A, UBL4A, UBQLN2, UPF3B, UPRT, USP11, USP51, USP9X, UTP14A, UXT, VAMP7, VBP1, VCF2, VEGFD, VGLL1, VMA21, VSIG1, VSIG4, WAS, WDR13, WDR44, WDR45, WNK3, WWC3, XG, XIAP, XK, XKRX, XPNPEP2, YIPF6, ZBED1, ZBTB33, ZC3H12B, ZC4H2, ZCCHC12, ZCCHC18, ZDHHC15, ZDHHC9, ZFP92, ZFX, ZIC3, ZMAT1, ZMYM3, ZNF157, ZNF182, ZNF185, ZNF275, ZNF280C, ZNF41, ZNF449, ZNF630, ZNF674, ZNF711, ZNF75D, ZNF81, ZRSR2, ZXDA, ZXDB
Column: 13059_2021_2283_MOESM6_ESM.xlsx-Genic_XCI_gene_list-gene_ID_genecodeV34
Caption: 371, 204, 75, and 71 inactive, variable, escapee, and unknown genes, respectively (Additional file **6**)  Additional file 6. List of genes studied by Carrel and Willard, Cotton et al., and Tukiainen et al. for genic XCI

Genes (646): ABCB7, ABCD1, ACE2, ACOT9, ACSL4, ADGRG2, ADGRG4, AFF2, AGTR2, AIFM1, AKAP14, AKAP17A, AKAP4, ALAS2, ALG13, AMER1, AMMECR1, AMOT, ANOS1, AP1S2, APEX2, APLN, APOO, APOOL, AR, ARAF, ARHGAP36, ARHGAP4, ARHGAP6, ARHGEF6, ARHGEF9, ARL13A, ARMCX1, ARMCX2, ARMCX3, ARMCX4, ARMCX5, ARMCX6, ARR3, ARSD, ARSF, ARSH, ARSL, ARX, ASB11, ASB12, ASB9, ASMT, ASMTL, ATG4A, ATP11C, ATP1B4, ATP2B3, ATP6AP1, ATP6AP2, ATP7A, ATRX, ATXN3L, AVPR2, AWAT1, AWAT2, BCAP31, BCLAF3, BCOR, BCORL1, BEND2, BEX1, BEX2, BEX3, BEX4, BEX5, BGN, BMX, BRCC3, BRS3, BRWD3, BTK, C1GALT1C1, CA5B, CACNA1F, CAPN6, CASK, CCDC120, CCDC160, CCDC22, CCNB3, CD40LG, CD99, CD99L2, CDK16, CDKL5, CDX4, CENPI, CETN2, CFAP47, CFP, CHIC1, CHM, CHRDL1, CHST7, CITED1, CLCN4, CLCN5, CLDN2, CLIC2, CLTRN, CMC4, CNGA2, CNKSR2, COL4A5, COL4A6, COX7B, CPXCR1, CSAG1, CSF2RA, CSTF2, CTAG2, CTPS2, CUL4B, CXCR3, CXorf38, CXorf58, CXorf65, CXorf66, CYBB, CYLC1, CYSLTR1, DACH2, DCAF12L1, DCAF12L2, DCX, DDX3X, DGAT2L6, DHRSX, DIAPH2, DIPK2B, DKC1, DLG3, DMD, DMRTC1B, DNAAF6, DNASE1L1, DOCK11, DRP2, DUSP9, DYNLT3, EBP, EDA, EDA2R, EFHC2, EFNB1, EGFL6, EIF1AX, EIF2S3, ELF4, ELK1, EMD, ENOX2, EOLA1, EOLA2, ERAS, ERCC6L, EZHIP, F8, F9, FAAH2, FAM120C, FAM133A, FAM156B, FAM199X, FAM3A, FAM50A, FAM9B, FAM9C, FANCB, FATE1, FGD1, FGF13, FGF16, FHL1, FLNA, FMR1, FMR1NB, FOXO4, FOXP3, FRMD7, FRMPD3, FRMPD4, FTSJ1, FUNDC1, FUNDC2, G6PD, GAB3, GABRA3, GABRE, GAGE10, GATA1, GCNA, GDI1, GDPD2, GEMIN8, GJB1, GK, GLA, GLOD5, GLRA2, GLUD2, GNL3L, GPC3, GPC4, GPKOW, GPM6B, GPR143, GPR173, GPR174, GPR34, GPR50, GPR82, GPRASP1, GPRASP2, GPRASP3, GRIA3, GRIPAP1, GRPR, GSPT2, GTPBP6, GUCY2F, GYG2, HAUS7, HCCS, HCFC1, HDAC6, HDAC8, HDX, HEPH, HMGB3, HMGN5, HNRNPH2, HPRT1, HS6ST2, HSD17B10, HTATSF1, HTR2C, HUWE1, IDH3G, IDS, IGBP1, IGSF1, IL13RA1, IL13RA2, IL1RAPL1, IL1RAPL2, IL2RG, IL3RA, IL9R, INTS6L, IQSEC2, IRAK1, ITGB1BP2, ITIH6, ITM2A, JADE3, KANTR, KCND1, KCNE5, KDM5C, KDM6A, KIAA1210, KIF4A, KLF8, KLHL13, KLHL15, KLHL34, KLHL4, KRABD4, L1CAM, LAGE3, LAMP2, LANCL3, LAS1L, LDOC1, LHFPL1, LONRF3, LPAR4, LRCH2, MAGEA11, MAGEA12, MAGEA4, MAGEA8, MAGEB16, MAGEB17, MAGEB18, MAGEB3, MAGEC1, MAGEC3, MAGED1, MAGED2, MAGEE1, MAGEE2, MAGEH1, MAGT1, MAMLD1, MAOA, MAOB, MAP3K15, MAP7D2, MAP7D3, MBNL3, MBTPS2, MCF2, MCTS1, MECP2, MED12, MED14, MID1, MID1IP1, MID2, MMGT1, MORC4, MORF4L2, MOSPD1, MOSPD2, MPC1L, MPP1, MSL3, MSN, MTCP1, MTM1, MTMR1, MTMR8, MXRA5, NAA10, NALF2, NAP1L2, NAP1L3, NBDY, NDP, NDUFA1, NDUFB11, NEXMIF, NHS, NHSL2, NKAP, NKRF, NLGN3, NLGN4X, NONO, NOX1, NR0B1, NRK, NSDHL, NUDT10, NUDT11, NUP62CL, NXF3, NXT2, NYX, OCRL, OFD1, OGT, OPHN1, OTC, OTUD5, P2RY10, P2RY4, P2RY8, PABIR2, PABIR3, PABPC1L2A, PABPC1L2B, PABPC5, PAGE2B, PAGE4, PAK3, PASD1, PBDC1, PCDH11X, PCDH19, PCSK1N, PCYT1B, PDHA1, PDK3, PDZD11, PDZD4, PFKFB1, PGAM4, PGK1, PGRMC1, PHEX, PHF6, PHF8, PHKA1, PHKA2, PIGA, PIM2, PIN4, PIR, PJA1, PLAC1, PLCXD1, PLP1, PLP2, PLS3, PLXNA3, PLXNB3, PNCK, PNMA3, PNMA5, PNMA6A, PNPLA4, POF1B, POLA1, PORCN, POU3F4, PPEF1, PPP1R3F, PPP2R3B, PPP4R3C, PQBP1, PRAF2, PRDX4, PRICKLE3, PRKX, PRPS1, PRPS2, PRR32, PRRG1, PRRG3, PSMD10, PTCHD1, PUDP, PWWP3B, RAB33A, RAB39B, RAB40A, RAB41, RAB9A, RAB9B, RADX, RAI2, RAP2C, RBBP7, RBM10, RBM3, RBM41, RBMX, RBMX2, RENBP, REPS2, RGN, RHOXF1, RHOXF2, RIBC1, RIPPLY1, RLIM, RNF113A, RNF128, RP2, RPA4, RPGR, RPL10, RPL36A, RPL36A-HNRNPH2, RPL39, RPS4X, RPS6KA3, RPS6KA6, RRAGB, RS1, RTL3, RTL4, RTL5, RTL8A, RTL8B, RTL8C, RTL9, S100G, SAGE1, SASH3, SAT1, SATL1, SCML1, SCML2, SEPTIN6, SERPINA7, SERTM2, SH2D1A, SH3BGRL, SH3KBP1, SHOX, SHROOM2, SHROOM4, SLC10A3, SLC16A2, SLC25A14, SLC25A43, SLC25A5, SLC25A6, SLC35A2, SLC38A5, SLC6A8, SLC7A3, SLC9A6, SLC9A7, SLITRK2, SLITRK4, SMARCA1, SMC1A, SMIM10, SMIM10L2A, SMIM10L2B, SMPX, SMS, SNX12, SOWAHD, SOX3, SPIN2A, SPIN2B, SPIN3, SPIN4, SPRY3, SRPK3, SRPX, SRPX2, SSR4, SSX1, STAG2, STARD8, STEEP1, STK26, STS, SUV39H1, SYAP1, SYN1, SYP, SYTL4, SYTL5, TAB3, TAF1, TAF7L, TAF9B, TASL, TBC1D25, TBC1D8B, TBL1X, TBX22, TCEAL1, TCEAL2, TCEAL3, TCEAL4, TCEAL5, TCEAL6, TCEAL7, TCEAL8, TCEAL9, TCEANC, TENM1, TEX11, TFE3, THOC2, TIMM17B, TIMM8A, TIMP1, TKTL1, TLR7, TLR8, TMEM164, TMEM187, TMEM255A, TMEM35A, TMEM47, TMLHE, TMSB15A, TMSB15B, TMSB4X, TNMD, TRAPPC2, TREX2, TRMT2B, TRO, TRPC5, TSC22D3, TSPAN6, TSPAN7, TSPYL2, TSR2, TXLNG, UBA1, UBE2A, UBL4A, UBQLN2, UPF3B, UPRT, USP11, USP51, USP9X, UTP14A, UXT, VAMP7, VBP1, VCF2, VEGFD, VGLL1, VMA21, VSIG1, VSIG4, WAS, WDR13, WDR44, WDR45, WNK3, WWC3, XG, XIAP, XK, XKRX, XPNPEP2, YIPF6, ZBED1, ZBTB33, ZC3H12B, ZC4H2, ZCCHC12, ZCCHC18, ZDHHC15, ZDHHC9, ZFP92, ZFX, ZIC3, ZMAT1, ZMYM3, ZNF157, ZNF182, ZNF185, ZNF275, ZNF280C, ZNF41, ZNF449, ZNF630, ZNF674, ZNF711, ZNF75D, ZNF81, ZRSR2, ZXDA, ZXDB
Column: 13059_2021_2283_MOESM6_ESM.xlsx-Genic_XCI_gene_list-gene_name

Paper: PMC7898412 (part 2 of 2)
